Paper: PMC3663187
Source: Rummagene, which extracts columns of genes from supplementary tables. Genes are given as human symbols even where the study used another organism, and not in the table's order.

Column: mbo003131517st3.docx-0-Gene_Symbol
Caption: SYBR green quantitative RT-PCR were designed using Primer3 (51). Primer sequences are available in **Table S3**  Primer sequences used for quantitative RT-PCR validation of MHC I and II gene expression  Table S3, DOCX file, 0.1 MB
Genes (11): B2M, CD74, FLNB, HLA-A, HLA-B, HLA-DMB, HLA-DPB1, MYL6, NLRC5, PSMB8, PSMB9

Column: mbo003131517st2.docx-0-Upstream_Regulator
Caption: of genes changed similarly after SARS-CoV and HCoV-EMC infection at late times postinfection (see **Table S2**)  Top ten negative upstream regulators for genes DE after HCoV-EMC infection at late times postinfection, using the list of genes similarly changed between SARS-CoV and HCoV-EMC (clusters I and II) and the genes differentially changed (cluster III and IV)  Table S2, DOCX file, 0.1 MB
Genes (13): F2, FOXO1, GLI1, IGF1, IL1RN, NKX2-3, NLRC5, NLRP12, PITX2, SOCS1, SOCS3, SOX11, SYVN1
